Paper: PMC5282887
Gene lists read by software from the paper's tables and supplementary files (Rummagene). Names were converted to human gene symbols, whatever the organism studied; row order is not kept.

Column: 12943_2016_Article_572.nxml--Marker
Caption: a number of cell surface proteins have been identified as liver CSC markers (Table **1**)  Identified liver CSC markers and their functionsCD133CD90CD44OV6EpCAMCD13CD24DLK1α2δ1ICAM1CD47Lgr5Keratin19
Genes (8): ICAM1, PROM1, CD47, CD24, THY1, ANPEP, DLK1, CD44
